Paper: PMC6062601
Gene lists read by software from the paper's tables and supplementary files (Rummagene). Names were converted to human gene symbols, whatever the organism studied; row order is not kept.

Column: Table_5.XLSX-Sheet1-Gene_Name
Caption: (fatty acid binding protein 1, FABP1) remained different until the 4th week (Supplementary Table **S5**)  Click here for additional data file
Genes (52): ACSL1 ADCY10 ADH1C AKR1C4 AKT1 ALDH1A1 APOA1 APOA4 APOE ATP8B1 BABAM2 BCL2L1 CAT CD14 CDC50A CLN3 COX7A2 CYP2C8 CYP4A11 CYP7A1 CYP8B1 DEGS2 DHCR24 DLAT ECHS1 ESR1 FAAH FABP1 GOT2 HNF1A HSPA8 IGFBP2 IL27 ITGA3 KMT2A LEPR MMP2 MOGAT2 NR5A2 PNPLA2 PON1 PPARA RDH16 REN SAA1 SCARB1 SLC1A1 SLC25A13 SLCO1B3 SMPD2 SOCS3 UGCG

Column: Table_4.XLSX-4w-Unnamed_4
Caption: enriched between PreM and PostM group on the second week using IPA (Supplementary Table **S4**)  Click here for additional data file
Genes (11): ANGPTL1 BAAT FABP1 GART GPX5 RASGRF1 SEMA3B SMARCB1 TAT TXNIP ZAP70
